Paper: PMC12732199
Source: Rummagene, which extracts columns of genes from supplementary tables. Genes are given as human symbols even where the study used another organism, and not in the table's order.

Column: dddt-19-11371.nxml-Table_1-Lac_Regulator
Genes (14): ACSS2, HDAC1, HDAC2, HDAC3, SIRT3, SIRT1, NAA10, AARS1, AARS2, HDAC8, SIRT2, DPF2, EP300, SUCLG2
